Paper: PMC10291128 (part 5 of 5)
Source: Rummagene, which extracts columns of genes from supplementary tables. Genes are given as human symbols even where the study used another organism, and not in the table's order.

Column: Table_5.xlsx-RA-e-MAGMA_result-Unnamed_1
Caption: Click here for additional data file
Genes (146): OR2H2, TNF, HLA-F, FLOT1, HLA-G, HLA-DMA, HLA-E, BRD2, WHR1, TSBP1, FKBPL, HLA-DQA1, VPS52, TRIM40, C6orf47, LEMD2, RXRB, BAG6, EGFL8, SFTA2, ABCF1, POU5F1, HSD17B8, ZBTB22, MLN, HLA-C, HLA-DOA, HSPA1B, DAXX, C6orf136, C6orf15, BAK1, TRIM26, TCF19, SGIP1, TRIM15, GABBR1, AGER, HLA-DPB1, MUC21, ITPR3, SYNGAP1, LSM2, MUCL3, ZFP57, MPIG6B, TMEM50B, PBX2, HLA-DQB1, DGKQ, PPP1R18, NEU1, IP6K3, RNF5, AGPAT1, PSORS1C2, GPSM3, RPP21, HLA-DRB1, GTF2H4, HLA-A, APOM, C4B, SKIC2, ZBTB12, DYNLT5, LY6G5B, MICB, GPANK1, RPS18, UQCC2, DDX39B, AIF1, TAPBP, PRRC2A, TNXB, C2, RNF39, PPP1R11, PSORS1C1, HLA-DPA1, TRIM39-RPP21, PRRT1, VARS1, LTB, HLA-DOB, ATF6B, VARS2, NOTCH4, MSH5, LY6G6C, LST1, RGL2, ABHD16A, CYP21A2, CUTA, RING1, LTA, IDUA, POLR1H, PSMB9, DDAH2, HSPA1L, ATP5PO, HSPA1A, CLIC1, BTNL2, SLC26A1, CFB, HLA-B, B3GALT4, LY6G5C, C4A, EHMT2, TAP2, ANKRD55, HLA-DRB5, WDR46, IER3, HLA-DQB2, KIFC1, HLA-DRA, TAP1, PPT2, MUC22, DXO, VWA7, TRIM27, IL6ST, ATP6V1G2, HLA-DQA2, CSNK2B, MICA, LY6G6F, PSMB8, CCHCR1, COL11A2, DDR1, TRIM31, NELFE, SAPCD1, CDSN, H2BC15, NFKBIL1, SLC44A4, NRM

Column: Table_5.xlsx-Adipose_Subcutaneous-Unnamed_1
Caption: Click here for additional data file
Genes (73): POU5F1, CCHCR1, C2, ZFP57, HLA-DQB2, SKIC2, ATP6V1G2, HLA-DQB1, LEMD2, VARS2, AIF1, BAG6, NFKBIL1, HLA-DRB1, RPP21, DDX39B, PSORS1C2, HLA-DOB, HLA-DMA, MSH5, PRRC2A, DAXX, WHR1, LY6G5C, AGER, HLA-G, PSORS1C1, ZBTB12, TAPBP, FLOT1, ATF6B, LTA, MICB, RPS18, HLA-E, PSMB9, TAP1, GABBR1, HLA-B, C4A, HLA-DOA, TCF19, TRIM39-RPP21, ZBTB22, HLA-DQA1, HLA-DRA, LY6G5B, HLA-C, CYP21A2, HLA-DRB5, WDR46, BAK1, ITPR3, HLA-A, NELFE, HLA-DQA2, PBX2, FKBPL, RING1, TRIM26, NOTCH4, UQCC2, HLA-DPA1, MICA, GPANK1, PPP1R11, PRRT1, TAP2, CUTA, C4B, DXO, LST1, RXRB

Column: Table_5.xlsx-Adipose_Viscera-Unnamed_1
Caption: Click here for additional data file
Genes (51): HLA-A, BRD2, CYP21A2, RING1, ATF6B, PSORS1C1, MICA, HLA-C, ZBTB22, ZFP57, ABHD16A, MICB, HLA-DQB1, LST1, HLA-DPA1, DDAH2, BAK1, SKIC2, ITPR3, C4A, TAP2, HLA-B, HLA-DQB2, PSMB9, CUTA, VARS2, HLA-DRB1, DAXX, POU5F1, CSNK2B, FLOT1, HLA-G, HLA-DRB5, HLA-DQA2, RPS18, ATP6V1G2, PRRT1, CCHCR1, HLA-DOA, NOTCH4, HLA-DRA, AGER, LY6G5B, HSPA1B, HLA-DQA1, LY6G5C, VWA7, HLA-DOB, PSORS1C2, BAG6, DXO

Column: Table_5.xlsx-Adrenal_Gland-Unnamed_1
Caption: Click here for additional data file
Genes (36): DYNLT5, MICA, HLA-G, HLA-DQA2, AGER, LY6G5B, CUTA, RNF5, HLA-DQB2, TNXB, TAP2, DDAH2, HLA-DRB5, IER3, PSORS1C2, ATF6B, MICB, PSORS1C1, HLA-DQB1, TAP1, TMEM50B, PRRT1, C4B, VARS2, BTNL2, ATP6V1G2, RPS18, HLA-DOB, SKIC2, CYP21A2, HLA-B, NOTCH4, HLA-DQA1, HLA-C, DAXX, C4A

Column: Table_5.xlsx-Artery_Aorta-Unnamed_1
Caption: Click here for additional data file
Genes (61): ATP6V1G2, RPS18, PSORS1C2, LTA, TAP1, TAP2, RNF5, PRRC2A, HLA-C, LY6G5C, PSMB8, HLA-B, HLA-DQA1, HLA-DQB2, AIF1, SGIP1, CYP21A2, ABCF1, HSD17B8, VARS2, FLOT1, ATF6B, MICA, RGL2, HLA-DQB1, CUTA, CFB, BAG6, AGER, ABHD16A, CCHCR1, HLA-DOB, LY6G5B, VWA7, SKIC2, C4B, TAPBP, HLA-DRB1, PSORS1C1, HLA-DPA1, C2, LY6G6C, MICB, ATP5PO, HLA-A, BRD2, DAXX, C4A, WDR46, NELFE, GPANK1, FKBPL, NOTCH4, DXO, TRIM26, HLA-DRB5, PSMB9, POU5F1, ZFP57, DDX39B, HLA-DQA2

Column: Table_5.xlsx-Artery_Coronary-Unnamed_1
Caption: Click here for additional data file
Genes (31): CUTA, HLA-DQA2, LY6G5B, BAG6, CYP21A2, TAPBP, C4A, PSORS1C2, IDUA, HLA-DPA1, AGER, HLA-DQB1, HLA-DRB5, TAP2, HLA-C, MICA, NOTCH4, VARS2, SKIC2, HLA-B, PSORS1C1, BAK1, MICB, FLOT1, HLA-A, HLA-DOB, HLA-DQA1, HLA-DQB2, HLA-DRB1, RPS18, LTA

Column: Table_5.xlsx-Artery_Tibial-Unnamed_1
Caption: Click here for additional data file
Genes (72): ATP6V1G2, RNF5, NELFE, PPT2, PPP1R18, HLA-DQB1, HSD17B8, POU5F1, RGL2, HLA-A, B3GALT4, PSMB9, MICA, RPP21, PSORS1C2, WHR1, AGER, HLA-DPB1, HLA-DRA, TAPBP, FLOT1, DXO, SKIC2, PSORS1C1, HLA-DRB5, TRIM26, MSH5, TMEM50B, HLA-DQA1, DDX39B, NOTCH4, ZBTB22, ABCF1, TRIM39-RPP21, HLA-DRB1, ZFP57, HLA-DQA2, CCHCR1, CUTA, C4B, ABHD16A, HLA-DQB2, LY6G5B, HLA-B, CFB, DAXX, HLA-G, MICB, LEMD2, HLA-DPA1, PRRC2A, VARS2, HLA-C, CYP21A2, C4A, HSPA1B, LY6G5C, BAG6, FKBPL, TAP2, ZBTB12, BAK1, ATF6B, UQCC2, BRD2, HLA-DOB, RPS18, PBX2, TCF19, HLA-F, H2BC15, WDR46

Column: Table_5.xlsx-Brain_Amygdala-Unnamed_1
Caption: Click here for additional data file
Genes (19): ATF6B, SKIC2, HLA-DRB1, HLA-DRB5, HLA-C, C4A, HLA-DQB1, POU5F1, BAG6, LY6G5C, TAPBP, TAP2, HLA-DOB, HLA-DQA1, HLA-DQA2, CYP21A2, MICB, VARS2, HLA-DQB2

Column: Table_5.xlsx-Brain_Anterior_cingulate_cortex-Unnamed_1
Caption: Click here for additional data file
Genes (22): VARS2, MICB, BAG6, HLA-DQB2, HLA-C, MICA, HLA-DQA1, TAP2, HLA-DOB, HLA-DRB1, MUC21, ATF6B, C4A, NOTCH4, HLA-DRB5, HLA-DQB1, CYP21A2, LY6G5C, LY6G5B, HLA-DQA2, ZBTB22, SKIC2

Column: Table_5.xlsx-Brain_Caudate_basal_ganglia-Unnamed_1
Caption: Click here for additional data file
Genes (33): SFTA2, CSNK2B, RPS18, HLA-DRB5, LY6G5C, HLA-B, MPIG6B, HLA-DPA1, NOTCH4, HLA-DRB1, TAP2, BAG6, POU5F1, C4A, BTNL2, HLA-DQB2, LY6G5B, HLA-C, COL11A2, EHMT2, SKIC2, DXO, HLA-DQA1, VARS2, HLA-DOB, MICA, ABHD16A, ATF6B, HLA-DRA, TAPBP, CYP21A2, HLA-DQA2, HLA-DQB1

Column: Table_5.xlsx-Brain_Cerebellar_Hemisphere-Unnamed_1
Caption: Click here for additional data file
Genes (43): HSPA1L, AGPAT1, HSD17B8, TAP2, CYP21A2, NEU1, NFKBIL1, DXO, RNF5, LTA, C4A, COL11A2, HLA-DPA1, WHR1, HLA-DQB1, HLA-F, RPS18, BRD2, MICA, WDR46, HLA-DOB, HLA-DRB5, BAG6, TRIM26, LY6G5B, HLA-DQA1, HLA-DMA, PSORS1C1, HLA-DQB2, SKIC2, HLA-DOA, VARS2, TAP1, HLA-DQA2, DDAH2, HLA-DRB1, ABHD16A, TCF19, AGER, HLA-C, FLOT1, LY6G5C, MICB

Column: Table_5.xlsx-Brain_Cerebellum-Unnamed_1
Caption: Click here for additional data file
Genes (51): LY6G5C, HLA-DPB1, CYP21A2, LTA, VPS52, HLA-F, RXRB, COL11A2, CFB, HLA-DOB, BRD2, LY6G5B, C4A, HSPA1L, TCF19, TRIM26, BAG6, HLA-C, TAP2, HLA-DQA1, HLA-DQB1, C4B, TRIM39-RPP21, HLA-DQA2, WHR1, MICB, HLA-DMA, BTNL2, POU5F1, ABHD16A, HLA-DRB1, RNF5, NFKBIL1, NOTCH4, SKIC2, SLC26A1, HSD17B8, HLA-DRB5, VARS2, WDR46, AGER, DXO, FLOT1, CCHCR1, DDAH2, TAP1, RPP21, HLA-DOA, GPSM3, HLA-DPA1, HLA-DQB2

Column: Table_5.xlsx-Brain_Cortex-Unnamed_1
Caption: Click here for additional data file
Genes (36): NOTCH4, HLA-DMA, HLA-DQB1, SKIC2, TAP2, BAK1, BAG6, TAPBP, BTNL2, BRD2, HLA-DPB1, MICB, MICA, HLA-DRB1, POU5F1, SLC26A1, VARS2, LY6G5C, HLA-DRB5, C4A, HLA-DQA2, HLA-DPA1, HLA-DQB2, HLA-B, HLA-DOB, HLA-DQA1, RNF5, CYP21A2, ATF6B, HLA-C, LY6G5B, AGER, RPS18, HLA-DRA, HSPA1A, PSMB8

Column: Table_5.xlsx-Brain_Frontal_Cortex_BA9-Unnamed_1
Caption: Click here for additional data file
Genes (31): HLA-DRB1, HLA-C, HLA-DRB5, ZBTB22, CYP21A2, DXO, ATF6B, LY6G5B, MSH5, HLA-DOB, HSD17B8, DGKQ, C4A, NOTCH4, VARS2, VWA7, HLA-DQB2, HLA-DRA, MICB, HLA-DQA2, HLA-DQB1, HLA-DQA1, SKIC2, LY6G5C, BRD2, RNF5, BTNL2, HLA-B, TAP2, BAG6, RPS18

Column: Table_5.xlsx-Brain_Hippocampus-Unnamed_1
Caption: Click here for additional data file
Genes (23): HLA-DQA1, LY6G5B, HLA-C, SKIC2, C4A, VARS2, HLA-A, SFTA2, HLA-DQB2, TAPBP, HLA-DOB, BTNL2, ATF6B, BAG6, NOTCH4, HLA-DRB1, TAP2, RPS18, CYP21A2, HLA-DQB1, HLA-DRB5, COL11A2, HLA-DQA2

Column: Table_5.xlsx-Brain_Hypothalamus-Unnamed_1
Caption: Click here for additional data file
Genes (25): C4A, HLA-DQB2, HLA-DOB, HLA-DQB1, CYP21A2, HLA-DRB5, TAP2, VARS2, HLA-C, HLA-DQA1, SKIC2, DXO, SFTA2, LY6G5B, HLA-DRB1, PSORS1C1, POU5F1, HLA-B, MICB, BAG6, LY6G5C, MICA, ATF6B, HLA-DQA2, C4B

Column: Table_5.xlsx-Brain_Nucleus_accumbens_basal_g-Unnamed_1
Caption: Click here for additional data file
Genes (39): VARS2, HLA-DMA, HLA-DRB1, HLA-C, HLA-DQB2, EHMT2, C4A, C4B, ATF6B, DXO, RPS18, HLA-G, C2, BAG6, HLA-DOB, HLA-DQB1, MICA, BRD2, HSPA1L, HLA-B, LY6G5B, CYP21A2, SFTA2, CSNK2B, TAPBP, SKIC2, HLA-DQA1, TAP2, PSMB9, LY6G5C, GPSM3, HLA-DPA1, HLA-DRB5, LY6G6C, HLA-DQA2, NOTCH4, AGER, BAK1, HLA-A

Column: Table_5.xlsx-Brain_Putamen_basal_ganglia-Unnamed_1
Caption: Click here for additional data file
Genes (29): HLA-B, SKIC2, ATF6B, RPS18, COL11A2, LY6G5C, NOTCH4, HLA-DOB, HLA-DQA1, CFB, EHMT2, C4B, HLA-DQB1, CYP21A2, HLA-DRB5, HLA-C, HLA-DQB2, LY6G5B, HSPA1L, VARS2, HLA-DRB1, DXO, TAPBP, BAG6, MICB, AGER, HLA-DQA2, MICA, TAP2

Column: Table_5.xlsx-Brain_Spinal_cord_cervical_c-1-Unnamed_1
Caption: Click here for additional data file
Genes (16): HLA-DOB, VARS2, HLA-C, MUCL3, HLA-DRB1, TAP2, HLA-DQA2, HLA-DQB2, HLA-DRB5, SKIC2, RNF5, LY6G5C, HLA-DQB1, SFTA2, ATF6B, HLA-DQA1

Column: Table_5.xlsx-Brain_Substantia_nigra-Unnamed_1
Caption: Click here for additional data file
Genes (18): RPS18, RPP21, PSORS1C1, HLA-DRB1, HLA-DRB5, HLA-G, HLA-DOB, SKIC2, HLA-DQA1, TRIM39-RPP21, VARS2, LY6G5C, HLA-DQB1, HLA-DQA2, HLA-DQB2, ATF6B, HLA-C, SFTA2

Column: Table_5.xlsx-Breast_Mammary-Unnamed_1
Caption: Click here for additional data file
Genes (55): ATP6V1G2, NOTCH4, TAPBP, SKIC2, CYP21A2, COL11A2, PSMB9, LY6G5C, IDUA, RING1, PRRT1, UQCC2, DXO, HLA-DQB1, B3GALT4, MICA, WHR1, HLA-DOB, TAP2, CUTA, BAK1, HLA-DQA1, BAG6, C6orf15, C4A, HLA-A, HLA-E, LST1, HLA-DRB1, DAXX, HLA-DRA, HLA-DQB2, NELFE, C4B, MSH5, AGER, HLA-DPA1, PSORS1C1, HLA-B, PSORS1C2, RNF5, HLA-C, RPS18, HLA-G, HLA-DQA2, C2, VARS2, HLA-DRB5, POU5F1, ATF6B, ZFP57, CCHCR1, ABHD16A, LY6G5B, MICB

Column: Table_5.xlsx-Cells_EBV-transformed_lymphocyt-Unnamed_1
Caption: Click here for additional data file
Genes (29): GTF2H4, ATP6V1G2, AIF1, HLA-DQA2, CCHCR1, HLA-DQB2, HLA-C, HLA-DRB5, UQCC2, PPT2, C4A, DXO, VARS2, BAK1, SKIC2, RPS18, HLA-DRB1, TCF19, PSMB9, HLA-DQB1, POU5F1, HLA-B, HLA-DQA1, RNF5, MICB, ATP5PO, HLA-F, NOTCH4, AGER

Column: Table_5.xlsx-Colon_Sigmoid-Unnamed_1
Caption: Click here for additional data file
Genes (46): AGPAT1, HLA-DQA1, HLA-DQB1, HLA-DOB, NELFE, CYP21A2, AGER, GPANK1, RNF5, VARS2, TAP2, CSNK2B, SKIC2, CCHCR1, BTNL2, ATP6V1G2, PSMB9, MSH5, C4B, LTA, TAPBP, MICA, DXO, HLA-A, HLA-DQA2, HLA-B, ITPR3, HLA-DRB1, LY6G5C, ATF6B, PSORS1C1, MICB, C4A, BAK1, NOTCH4, HLA-DRB5, LY6G5B, UQCC2, BAG6, PSORS1C2, PPP1R11, HLA-DPA1, HLA-C, RPS18, HLA-DQB2, HLA-G

Column: Table_5.xlsx-Colon_Transverse-Unnamed_1
Caption: Click here for additional data file
Genes (56): HLA-DMA, HSD17B8, RPS18, AGER, PSORS1C2, RNF5, SKIC2, HLA-DRB1, COL11A2, ATF6B, HLA-DPA1, NELFE, EGFL8, HLA-DOB, POU5F1, AGPAT1, TRIM39-RPP21, ZFP57, NOTCH4, C4B, DXO, PSORS1C1, ITPR3, HLA-DQB1, SLC26A1, PRRC2A, HLA-B, VARS2, MICB, PSMB9, HLA-DQB2, PRRT1, CYP21A2, CUTA, HLA-F, UQCC2, HLA-DRB5, DDX39B, FKBPL, RPP21, HLA-G, HLA-DQA1, GTF2H4, C4A, TRIM40, TCF19, CCHCR1, MICA, HLA-C, BAG6, ABHD16A, HLA-DQA2, HLA-DPB1, LY6G5B, TRIM31, TAP2

Column: Table_5.xlsx-Esophagus_Gastroesophageal_Junc-Unnamed_1
Caption: Click here for additional data file
Genes (50): HLA-G, VARS2, HLA-DQA2, HLA-DRA, PSMB9, FLOT1, PBX2, HLA-DRB1, NOTCH4, H2BC15, PSORS1C2, BAK1, HLA-DQA1, MICB, LST1, RPS18, MICA, TAP2, HLA-A, CSNK2B, NELFE, HLA-DMA, SKIC2, VWA7, HLA-DOB, HLA-B, ZFP57, HLA-DRB5, DXO, ABCF1, GPANK1, AGER, C4B, RNF5, CCHCR1, OR2H2, LY6G5C, HLA-DQB2, HLA-DQB1, PSORS1C1, HLA-DPA1, C4A, FKBPL, ATF6B, ATP6V1G2, LY6G5B, BAG6, HLA-C, EGFL8, CYP21A2

Column: Table_5.xlsx-Esophagus_Mucosa-Unnamed_1
Caption: Click here for additional data file
Genes (74): PSMB9, DAXX, LEMD2, MICB, HLA-A, TCF19, HLA-B, VPS52, KIFC1, MICA, LY6G5B, AIF1, FKBPL, AGER, ZFP57, CUTA, ABHD16A, GPANK1, CLIC1, MUC22, HSPA1B, PSORS1C2, MUC21, HLA-DQA1, HLA-DQB1, NRM, NFKBIL1, MSH5, CCHCR1, CYP21A2, HLA-DMA, NOTCH4, ZBTB22, VARS2, CSNK2B, TAP2, ITPR3, LY6G5C, TAPBP, DXO, UQCC2, HLA-E, HLA-DOB, SKIC2, ATF6B, C4A, SFTA2, COL11A2, B3GALT4, HLA-F, DDAH2, HLA-DRB1, LY6G6C, HLA-DRB5, HLA-C, HLA-DQB2, RNF5, RPS18, HLA-DPA1, SLC44A4, POU5F1, C4B, PRRT1, PSORS1C1, HLA-DQA2, BAK1, WDR46, HLA-G, MPIG6B, TAP1, RNF39, WHR1, ATP6V1G2, LY6G6F

Column: Table_5.xlsx-Esophagus_Muscularis-Unnamed_1
Caption: Click here for additional data file
Genes (68): RPP21, HSPA1B, HLA-DQA2, RING1, HLA-DQA1, RNF5, TAP2, VARS2, MICA, PSORS1C2, NELFE, HLA-DMA, RPS18, DXO, BAK1, SKIC2, LTA, C4A, HLA-C, ATP6V1G2, COL11A2, ZFP57, ZBTB22, AGPAT1, WDR46, BAG6, LSM2, PRRC2A, GABBR1, IER3, DDX39B, LY6G5C, HLA-G, HLA-B, TRIM26, C4B, TAPBP, CYP21A2, HLA-A, FKBPL, CCHCR1, B3GALT4, VPS52, TRIM39-RPP21, MICB, PSORS1C1, BRD2, HLA-DRB5, CUTA, LY6G5B, HSD17B8, CSNK2B, HLA-DQB1, AGER, ZBTB12, POU5F1, HLA-DRB1, NOTCH4, NRM, ATF6B, HLA-DRA, HLA-DQB2, HLA-DPA1, PSMB9, LST1, FLOT1, TAP1, HLA-DOB

Column: Table_5.xlsx-Heart_Atrial_Appendage-Unnamed_1
Caption: Click here for additional data file
Genes (49): HLA-DOA, PSORS1C2, HSD17B8, HLA-DPA1, HLA-DQB1, SKIC2, CSNK2B, DDR1, HLA-DRB1, MICA, PSMB9, HLA-DOB, APOM, H2BC15, AGER, CCHCR1, HLA-A, C4B, BAG6, RPS18, RXRB, HLA-DQB2, GABBR1, LY6G5B, PSORS1C1, HLA-DQA2, DDX39B, ATF6B, POU5F1, TAP2, DXO, CYP21A2, LEMD2, ABHD16A, CUTA, C4A, RNF5, MICB, HLA-C, NOTCH4, VARS2, HLA-DQA1, HLA-DMA, VWA7, HLA-DRB5, ITPR3, ZFP57, UQCC2, HLA-B

Column: Table_5.xlsx-Heart_Left_Ventricle-Unnamed_1
Caption: Click here for additional data file
Genes (48): HLA-C, ATF6B, MICA, DXO, BAK1, HLA-A, AIF1, HLA-DQB1, ABHD16A, HLA-DPA1, TAP2, HLA-DOB, POU5F1, RPS18, H2BC15, HLA-DQA1, HSD17B8, DDX39B, RNF5, SLC26A1, HLA-DMA, PSORS1C1, HLA-DRB1, CCHCR1, HLA-DRB5, CSNK2B, ZFP57, SKIC2, HLA-B, AGPAT1, TAPBP, LEMD2, NELFE, NOTCH4, LY6G5C, PSMB9, VARS2, UQCC2, PSORS1C2, C4A, AGER, LY6G5B, CYP21A2, GTF2H4, HLA-DQA2, MICB, HLA-DQB2, C4B

Column: Table_5.xlsx-Liver-Unnamed_1
Caption: Click here for additional data file
Genes (30): ATF6B, PSORS1C2, NFKBIL1, HLA-A, CCHCR1, NOTCH4, LY6G5B, PRRC2A, DDR1, MICB, HLA-DOB, DAXX, AGPAT1, LEMD2, HLA-DMA, C4A, HLA-DQB2, HLA-F, HLA-DRB5, HLA-DQA2, CYP21A2, DXO, HLA-DRB1, HLA-C, MICA, HLA-B, HLA-DQA1, VARS2, HLA-DQB1, C4B

Column: Table_5.xlsx-Lung-Unnamed_1
Caption: Click here for additional data file
Genes (70): DDX39B, TRIM26, WHR1, DAXX, TRIM31, HLA-DOB, DDR1, ZFP57, HLA-DQA1, PSORS1C2, AIF1, PSMB9, NRM, MSH5, PRRC2A, CCHCR1, C4B, ATF6B, HLA-B, VARS2, CSNK2B, MICB, AGER, HLA-DPA1, TAPBP, HLA-DQB2, LST1, CUTA, HLA-DOA, HLA-DRB1, HLA-DRB5, FLOT1, PRRT1, SFTA2, RNF39, SKIC2, C4A, ITPR3, HLA-DQA2, PSORS1C1, DXO, ABHD16A, KIFC1, MICA, B3GALT4, RPS18, ZBTB12, HLA-DQB1, UQCC2, WDR46, PPT2, HLA-A, LY6G5B, HLA-DPB1, CYP21A2, BAG6, ATP5PO, POU5F1, LY6G6C, LY6G5C, HLA-C, TAP2, H2BC15, DDAH2, GTF2H4, ATP6V1G2, NOTCH4, RNF5, ZBTB22, NELFE

Column: Table_5.xlsx-Minor_Salivary_Gland-Unnamed_1
Caption: Click here for additional data file
Genes (20): BAK1, SKIC2, PSORS1C1, AGER, HLA-DRB1, MICA, C6orf15, HLA-DQA2, HLA-C, HLA-DQB2, HLA-DQA1, HLA-DRB5, VARS2, ATF6B, HLA-DPA1, UQCC2, HLA-DQB1, LY6G5B, PSORS1C2, MICB

Column: Table_5.xlsx-Muscle_Skeletal-Unnamed_1
Caption: Click here for additional data file
Genes (70): LEMD2, HLA-DQB1, UQCC2, HSPA1B, HLA-DQA2, NELFE, RPS18, BAK1, DDX39B, POU5F1, HLA-DRB1, HLA-A, RPP21, VARS2, BAG6, HLA-DPA1, AGER, MICB, PSMB9, VPS52, HLA-DQB2, C4A, APOM, GABBR1, NOTCH4, HLA-C, RGL2, CSNK2B, HSD17B8, RNF5, PRRC2A, PSORS1C1, CCHCR1, LY6G5B, HLA-G, ATP5PO, TRIM26, VWA7, DXO, LY6G5C, CYP21A2, CUTA, MICA, AGPAT1, CFB, C4B, ABCF1, TAP2, PPT2, HLA-DQA1, DDAH2, WHR1, H2BC15, WDR46, SKIC2, TRIM39-RPP21, ATF6B, TAPBP, LTA, PBX2, COL11A2, HLA-DRB5, HLA-DRA, GPANK1, HLA-B, LST1, HLA-DMA, B3GALT4, HLA-DOB, EHMT2

Column: Table_5.xlsx-Nerve_Tibial-Unnamed_1
Caption: Click here for additional data file
Genes (86): LTA, BAG6, HLA-DQA2, MICA, HLA-C, LY6G5C, VPS52, UQCC2, CYP21A2, H2BC15, RPP21, EGFL8, LSM2, GABBR1, SKIC2, AGER, HLA-DQB2, CLIC1, C4B, MSH5, TRIM26, SAPCD1, HLA-DRB5, DDX39B, VARS2, PSMB9, EHMT2, DXO, HLA-G, TAP1, TAP2, ZFP57, PSORS1C2, VWA7, VARS1, ABHD16A, PRRC2A, IER3, RNF5, MICB, HLA-DOB, HLA-A, TRIM39-RPP21, PPP1R11, C6orf47, TAPBP, LY6G5B, COL11A2, ITPR3, CCHCR1, FLOT1, HSD17B8, NOTCH4, HLA-DQA1, HLA-B, SFTA2, B3GALT4, DDR1, NELFE, ZBTB22, ATF6B, AIF1, CUTA, AGPAT1, HLA-DPA1, PSORS1C1, IP6K3, PRRT1, PSMB8, C4A, LST1, TCF19, ABCF1, MUCL3, WHR1, RPS18, HLA-DQB1, BTNL2, PBX2, ATP6V1G2, BRD2, HLA-DRA, POU5F1, HSPA1B, HLA-DRB1, NFKBIL1

Column: Table_5.xlsx-Ovary-Unnamed_1
Caption: Click here for additional data file
Genes (24): HLA-DOB, AGER, HLA-C, CYP21A2, BAG6, VARS2, LY6G5B, NOTCH4, IDUA, BTNL2, PSORS1C2, TAP2, HLA-DQB2, MICA, SKIC2, SLC26A1, C4A, HLA-DQB1, HLA-G, RPS18, HLA-DQA2, HLA-DRB1, HLA-DQA1, HLA-DRB5

Column: Table_5.xlsx-Pancreas-Unnamed_1
Caption: Click here for additional data file
Genes (48): HLA-DQA1, HLA-DRB5, TCF19, PSMB9, C4A, GTF2H4, HLA-A, CCHCR1, DXO, HLA-DQA2, ATP6V1G2, TMEM50B, MICB, FKBPL, C4B, HLA-DPA1, HLA-B, UQCC2, MICA, ABHD16A, ZBTB22, HLA-F, HLA-DRB1, PBX2, VARS2, HLA-DQB1, SLC44A4, SLC26A1, TAP2, ATF6B, HLA-DMA, AGER, RNF5, LY6G5B, VWA7, CSNK2B, TRIM26, PSORS1C1, NELFE, HLA-DOA, HLA-DOB, SKIC2, HLA-DPB1, IL6ST, HLA-C, NOTCH4, HLA-DQB2, PRRT1

Column: Table_5.xlsx-Pituitary-Unnamed_1
Caption: Click here for additional data file
Genes (36): CCHCR1, HLA-B, HLA-DPA1, HLA-DRB1, SGIP1, SLC44A4, SLC26A1, HLA-C, CYP21A2, ATP6V1G2, C4A, SKIC2, DXO, TAP2, UQCC2, HLA-DOA, HLA-DOB, HLA-DQA2, HLA-DQB1, LY6G5C, MICA, RPS18, LY6G5B, HLA-DQA1, HLA-DPB1, MICB, NFKBIL1, TCF19, VARS2, TNF, FLOT1, RNF5, HLA-DQB2, C4B, SFTA2, HLA-DRB5

Column: Table_5.xlsx-Prostate-Unnamed_1
Caption: Click here for additional data file
Genes (33): HLA-C, MSH5, HLA-DQB2, NOTCH4, HLA-DQB1, POU5F1, RNF5, HLA-DOB, MICB, ITPR3, LY6G5B, C4A, HLA-DRB5, ATF6B, DDX39B, LY6G5C, DXO, HLA-DRB1, HLA-DQA2, HLA-B, SKIC2, TAP2, PSORS1C2, C4B, VARS2, TRIM26, MICA, PSORS1C1, RPS18, FKBPL, AGER, CYP21A2, HLA-DQA1

Column: Table_5.xlsx-Skin_Not_Sun_Exposed_Suprapubic-Unnamed_1
Caption: Click here for additional data file
Genes (73): MSH5, ZBTB22, SKIC2, HLA-DOA, WDR46, MICA, ATF6B, ABHD16A, SYNGAP1, C6orf47, HLA-DQB1, RPS18, HLA-DOB, NFKBIL1, PSORS1C1, APOM, HLA-B, HLA-DPA1, ATP6V1G2, NELFE, AGER, UQCC2, PRRT1, WHR1, CDSN, HLA-DQA2, PSMB9, HLA-DQB2, MICB, CYP21A2, NOTCH4, HLA-C, HLA-G, TRIM15, POU5F1, HLA-E, LEMD2, CCHCR1, MPIG6B, HLA-DRA, TAP2, RNF39, LY6G6C, EHMT2, BRD2, RNF5, TAPBP, DDX39B, C6orf15, PPP1R11, HSD17B8, TCF19, DXO, IP6K3, HLA-DRB1, LY6G5B, CUTA, ABCF1, C4B, VARS1, HLA-A, C4A, ZFP57, HLA-DMA, COL11A2, VPS52, HLA-DQA1, LY6G5C, GPANK1, HLA-DRB5, VARS2, BAK1, FKBPL

Column: Table_5.xlsx-Skin_Sun_Exposed_Lower_leg-Unnamed_1
Caption: Click here for additional data file
Genes (84): HLA-DOB, HLA-DRA, TCF19, HLA-C, PSORS1C1, AIF1, FKBPL, ZFP57, HSD17B8, PRRT1, ITPR3, NEU1, PBX2, LY6G5C, GTF2H4, HLA-DMA, HLA-DQB1, HLA-DOA, HLA-A, SAPCD1, GPANK1, H2BC15, C6orf47, ATP6V1G2, ZBTB22, BAK1, IER3, EHMT2, NOTCH4, VARS1, MPIG6B, AGER, HLA-B, HLA-DPA1, HLA-DRB1, CUTA, WDR46, DXO, LST1, NELFE, CFB, HLA-DQB2, PPP1R11, LTB, LEMD2, RNF5, CYP21A2, MSH5, HLA-E, CDSN, DDX39B, LY6G5B, FLOT1, ABCF1, CCHCR1, RNF39, MICA, UQCC2, PSMB9, MICB, TAPBP, HLA-DRB5, C4A, SYNGAP1, WHR1, POU5F1, TRIM31, HLA-DQA2, ATF6B, AGPAT1, HLA-F, RPS18, C4B, BAG6, HLA-G, PSMB8, GPSM3, VPS52, SKIC2, HLA-DQA1, ABHD16A, TRIM26, TAP2, VARS2

Column: Table_5.xlsx-Small_Intestine_Terminal_Ileum-Unnamed_1
Caption: Click here for additional data file
Genes (28): SKIC2, HLA-DQA1, HLA-DQB2, TRIM31, VARS2, BTNL2, CCHCR1, MICA, HLA-DRB1, CYP21A2, DXO, NOTCH4, LY6G5B, TAP2, PRRT1, ATF6B, HLA-C, HLA-DQB1, PSORS1C1, PSMB9, LY6G5C, HLA-DQA2, AGER, CUTA, HLA-DRB5, ATP6V1G2, C4A, PSORS1C2

Column: Table_5.xlsx-Spleen-Unnamed_1
Caption: Click here for additional data file
Genes (41): FKBPL, HLA-DRB1, CYP21A2, PSMB9, HLA-DQB1, TAP2, DAXX, DXO, HLA-C, HLA-DQA1, PSORS1C2, LY6G5C, HLA-DQB2, GPANK1, ZFP57, SLC26A1, ATP6V1G2, C4A, SKIC2, DDAH2, AGER, TRIM26, VARS2, ITPR3, C4B, RPS18, MICB, PSORS1C1, HLA-DOB, NEU1, CCHCR1, H2BC15, LY6G5B, HLA-DRB5, MICA, LST1, UQCC2, ANKRD55, RNF5, NOTCH4, HLA-DQA2

Column: Table_5.xlsx-Stomach-Unnamed_1
Caption: Click here for additional data file
Genes (38): MICB, HLA-A, TAP2, MICA, AGER, HLA-DQB2, HLA-DOB, ATF6B, C4A, HLA-C, BAG6, PSORS1C1, HLA-DRB5, POU5F1, VARS2, RNF5, PSMB9, LY6G5B, HLA-B, NOTCH4, PSORS1C2, ITPR3, HLA-DQA1, HLA-DRB1, CYP21A2, DXO, UQCC2, CCHCR1, ATP6V1G2, HLA-DPA1, ABCF1, HSD17B8, BAK1, HLA-DQA2, HLA-DQB1, LY6G5C, SKIC2, RPS18

Column: Table_5.xlsx-Testis-Unnamed_1
Caption: Click here for additional data file
Genes (72): HLA-B, RPS18, TAP2, TRIM31, HLA-DQB2, TAP1, CUTA, DXO, DDAH2, HLA-G, DDR1, UQCC2, PSMB9, AIF1, RNF39, WDR46, HLA-DRB1, APOM, IP6K3, CLIC1, TRIM40, LY6G5B, HLA-F, HLA-DQB1, AGER, HLA-DOB, HSPA1B, HLA-DRB5, C2, CCHCR1, HLA-A, TRIM27, TRIM26, HLA-DMA, DAXX, MLN, PRRC2A, GTF2H4, PSORS1C1, CYP21A2, SFTA2, LEMD2, HSD17B8, PRRT1, BTNL2, SKIC2, POU5F1, VWA7, SLC26A1, MICA, HLA-DQA2, PSORS1C2, HLA-C, C4B, LTA, TSBP1, HLA-DPA1, NOTCH4, NFKBIL1, MSH5, ZBTB22, BAG6, C4A, EHMT2, LY6G5C, HLA-DQA1, NELFE, ITPR3, ATP6V1G2, SYNGAP1, RGL2, MICB

Column: Table_5.xlsx-Thyroid-Unnamed_1
Caption: Click here for additional data file
Genes (85): VARS2, POU5F1, AGPAT1, HLA-DRA, TAP2, GTF2H4, MUCL3, PBX2, RPP21, H2BC15, DXO, PRRC2A, WDR46, HLA-DQA2, C4A, MICA, PSMB9, GPANK1, UQCC2, ABCF1, BAK1, SFTA2, ATP6V1G2, FLOT1, ATF6B, HLA-DQA1, HLA-DOA, PSORS1C1, ZBTB12, C2, SLC44A4, MSH5, LY6G5C, LEMD2, DAXX, RNF5, SKIC2, CYP21A2, HLA-B, BAG6, NOTCH4, B3GALT4, LSM2, DDR1, HLA-DMA, HLA-DOB, HLA-DPB1, IP6K3, TRIM39-RPP21, HLA-DQB2, C4B, BRD2, HLA-C, CUTA, HLA-DQB1, DDX39B, POLR1H, TRIM31, RPS18, TRIM26, CCHCR1, VWA7, IER3, TCF19, CSNK2B, TAPBP, ZFP57, NELFE, MICB, PSORS1C2, WHR1, ABHD16A, RING1, PRRT1, HSD17B8, DDAH2, HLA-DRB1, HLA-A, PPP1R11, HLA-DRB5, ITPR3, HLA-DPA1, LY6G5B, HLA-G, MPIG6B

Column: Table_5.xlsx-Uterus-Unnamed_1
Caption: Click here for additional data file
Genes (19): MICB, SKIC2, HLA-DQB1, HLA-DRB5, ATF6B, AGER, HLA-DRB1, WHR1, HLA-DQB2, HLA-A, HLA-DOB, PSORS1C2, HLA-DQA2, SLC26A1, PSORS1C1, VARS2, HLA-C, IDUA, HLA-DQA1

Column: Table_5.xlsx-Vagina-Unnamed_1
Caption: Click here for additional data file
Genes (20): SLC26A1, MICA, HLA-DQA2, SKIC2, BAK1, HLA-DQB1, POU5F1, C4A, HLA-DQA1, HLA-DRB1, HLA-DQB2, HLA-C, BTNL2, HLA-B, PSORS1C2, LY6G5C, CYP21A2, HLA-DRB5, HLA-DOB, MICB

Column: Table_5.xlsx-Whole_Blood-Unnamed_1
Caption: Click here for additional data file
Genes (72): DDX39B, HLA-C, HLA-F, ABHD16A, SLC26A1, HLA-G, AIF1, ANKRD55, HLA-DRB5, TNXB, IDUA, TAPBP, LTA, SGIP1, C6orf136, TRIM26, HLA-DOA, AGER, SKIC2, HLA-DQB2, PRRT1, NELFE, GPSM3, VWA7, C2, ATP6V1G2, HLA-DQA1, EGFL8, FKBPL, SLC44A4, LY6G5C, HLA-DQA2, CSNK2B, ZBTB22, BAG6, HLA-A, MICB, GPANK1, IER3, WHR1, POU5F1, DDAH2, C4B, CYP21A2, DDR1, MSH5, ITPR3, CCHCR1, HLA-DOB, FLOT1, PSMB9, PBX2, LY6G5B, EHMT2, ZBTB12, CUTA, VARS2, HLA-B, MICA, NOTCH4, BAK1, PRRC2A, HLA-DRB1, DAXX, TAP2, C4A, IL6ST, HSPA1B, LST1, ZFP57, RPS18, HLA-DQB1
